Gene lists read by software from the paper's tables and supplementary files (Rummagene). Names were converted to human gene symbols, whatever the organism studied; row order is not kept.

Genes (5): ERG, PHOX2B, CASP3, SOX9, TH
Column: mmc1.docx-7-Target

Paper: PMC13590057
